Paper: PMC12492366
Gene lists read by software from the paper's tables and supplementary files (Rummagene). Names were converted to human gene symbols, whatever the organism studied; row order is not kept.

Column: ijmsv22p4003s1.pdf-1-Target_Gene_IDs; ijmsv22p4003s1.pdf-1-Target_Gene_Names
Genes (26): AKT1 AKT2 AKT3 BCL2L11 BRAF CAT CCNB1 CCND1 CCND2 CCNG2 CDKN1A CDKN1B CHUK EP300 FOXG1 FOXO1 FOXO3 GABARAPL1 GRB2 IGF1R IRS1 IRS2 MAPK1 MAPK13 MAPK8 MAPK9

Column: ijmsv22p4003s1.pdf-2-ENSG00000135679
Genes (26): MDM2 NLK NRAS PDPK1 PIK3R1 PIK3R2 PIK3R3 PLK1 PLK2 PRKAA1 PRKAA2 PRKAB2 PRKAG1 PTEN RBL2 S1PR1 SETD7 SGK1 SMAD4 SOS1 SOS2 STAT3 STK11 TGFBR1 TGFBR2 USP7

Column: ijmsv22p4003s1.pdf-2-MDM2
Genes (27): MDM2 NLK NRAS PDPK1 PIK3R1 PIK3R2 PIK3R3 PLK1 PLK2 PRKAA1 PRKAA2 PRKAB2 PRKAG1 PTEN RBL2 S1PR1 SETD7 SGK1 SMAD4 SOD2 SOS1 SOS2 STAT3 STK11 TGFBR1 TGFBR2 USP7

Column: ijmsv22p4003s1.pdf-3-Target_Gene_IDs; ijmsv22p4003s1.pdf-3-Target_Gene_Names
Genes (35): AKT1 AKT2 ATG16L1 ATG2B ATG3 BCL2 EIF2S1 IGBP1 IGF1R IRS1 IRS2 MAPK1 MAPK8 MAPK9 NRAS NRBF2 PDPK1 PIK3C3 PIK3R1 PIK3R2 PPP2CA PRKAA1 PRKACB PTEN RRAGD RRAS2 RUBCN SH3GLB1 SMCR8 SNAP29 SQSTM1 STK11 TP53INP2 ULK1 ZFYVE1

Column: ijmsv22p4003s1.pdf-4-ENSG00000100330; ijmsv22p4003s1.pdf-4-MTMR3
Genes (37): AKT1 AKT3 AMBRA1 ATG3 ATG9A BCL2 BCL2L1 DAPK1 DAPK3 DDIT4 EIF2S1 GABARAPL1 HIF1A HMGB1 IGF1R MAPK8 MTMR4 MTOR NRAS NRBF2 PDPK1 PIK3R1 PIK3R3 PPP2CA PRKAA2 PRKACB PTEN RAB1A RUBCN SQSTM1 STAT3 STK11 TGFBR1 TGFBR2 ULK1 USP7 WIPI2
